Paper: PMC12267063
Source: Rummagene, which extracts columns of genes from supplementary tables. Genes are given as human symbols even where the study used another organism, and not in the table's order.

Column: 41586_2025_9231_MOESM1_ESM.docx-6-Protein; 41586_2025_9231_MOESM6_ESM.xlsx-Sheet1-Protein
Genes (5): AHSG, ALB, AMBN, AMELX, ENAM

Column: 41586_2025_9231_MOESM4_ESM.xlsx-Figure2a-Gene; 41586_2025_9231_MOESM5_ESM.xlsx-ExtendedFigure1a-Protein
Genes (7): AHSG, ALB, AMBN, AMELX, AMTN, ENAM, MMP20
